Paper: PMC3941471
Gene lists read by software from the paper's tables and supplementary files (Rummagene). Names were converted to human gene symbols, whatever the organism studied; row order is not kept.

Column: v1.xml-Table_2-Gene
Genes (6): ABCB1 CYP2C19 CYP2D6 HMGCR KCNE1 APOE
